Source: Rummagene, which extracts columns of genes from supplementary tables. Genes are given as human symbols even where the study used another organism, and not in the table's order.

Genes (12): C3AR1, CD86, CSF1R, ITGAM, ITGB2, LCP2, PLEK, PTPRC, TLR1, TLR2, TLR8, TYROBP
Column: Table_7.XLSX-MElightgreen_PPI_hubgenes-Supplementary_table_7_Top_10_genes_in_PPI_network_of_MElightgreen_and_MEbrown_ranked_by_Degree_method
Caption: the 10 genes with the highest degree in MElightgreen and MEbrown were identified separately (**Supplementary Table 7**)  Click here for additional data file

Genes (253): ABCA1, ACSL5, ADA2, ADAM28, ADAMDEC1, ADAMTS9, ADAP2, ADGRL4, AIF1, ALOX5, AMPD3, AOAH, APBB1IP, APOC1, AQP9, ARHGAP18, ARHGAP25, ARHGAP30, ARHGEF3, ATP8B4, B3GNT5, BCAT1, BCL2A1, BIN2, BTK, C1QA, C1QB, C1QC, C1orf162, C2, C3AR1, CAPG, CASP1, CCL18, CCL2, CCR1, CCRL2, CD14, CD163, CD163L1, CD180, CD200R1, CD28, CD300A, CD36, CD4, CD48, CD52, CD53, CD69, CD80, CD83, CD84, CD86, CFI, CHI3L1, CLDN1, CLEC2B, CLEC4A, CLEC5A, CLEC7A, CNDP2, CNIH3, CORO1A, CPA3, CPM, CPVL, CR1, CSF1R, CSF2RA, CSTB, CTSB, CTSC, CTSH, CTSS, CXADR, CXCL10, CXCR4, CYBB, CYRIB, CYTH1, CYTH4, CYTIP, DAPP1, DCSTAMP, DEPTOR, DOCK2, DOCK4, DOCK8, DPP4, EMCN, EPB41L3, EPSTI1, EVI2A, EVI2B, F13A1, FAM20A, FBP1, FCER1G, FCGR2A, FCGR2B, FGF7, FLT1, FLVCR2, FOLR2, FOS, FPR3, FYB1, GAPT, GAS2L3, GBP5, GIMAP2, GIMAP4, GIMAP7, GLA, GLRX, GMFG, GPR174, GPR65, GPX1, GRK3, GZMK, H3C11, HAVCR2, HCK, HCLS1, HK2, HLA-DMA, HLA-DMB, HLA-DQB1, HPGD, ICAM1, IDH1, IFI44, IFI44L, IFITM1, IGSF6, IKZF1, IL10RA, IL18, IL1RN, IL2RG, IL7R, INPP5D, IQGAP2, IRAG2, IRF8, ITGA4, ITGAL, ITGB2, ITGB7, JAML, KLHL6, KMO, KYNU, LAIR1, LAPTM5, LCP1, LCP2, LILRB1, LOC102723407, LPL, LPXN, LY86, LYN, LYZ, MAFB, MARCO, MKI67, MME, MMP12, MMP7, MMP8, MNDA, MPEG1, MRC1, MS4A4A, MS4A6A, MSR1, MX2, MYO1G, NCAPG, NCEH1, NCF2, NCKAP1L, NLRC4, NLRP3, NPL, OAS1, OAS2, OAS3, OLR1, OSBPL3, P2RX7, PCLAF, PECAM1, PIK3AP1, PIK3CG, PILRA, PLA2G7, PLCG2, PLEK, PLIN2, PLXNC1, PPARG, PRDM1, PRKCH, PTPN22, PTPRC, PTPRJ, RAC2, RAD51AP1, RASGRP3, RASSF2, RGS1, SAMSN1, SAT1, SCD, SELPLG, SERPINA1, SGK1, SHCBP1, SLA, SLAMF6, SLAMF7, SLAMF8, SLC16A6, SLC31A2, SLC38A6, SLC39A8, SLC6A6, SLC7A7, SLCO2B1, SPP1, SRGN, SYK, TASL, TBXAS1, TFEC, TFRC, TLR1, TLR2, TLR6, TLR8, TMEM176A, TMEM176B, TNFRSF21, TNFRSF9, TNFSF10, TNFSF13B, TREM1, TYROBP, VAMP8
Column: Table_5.XLSX-MElightgreen_PPI-Supplementary_table_5_Protein-Protein_Interactions_in_MElightgreen
Caption: in advanced plaques based on prior knowledge, PPI network was constructed. As shown in **Supplementary Tables 5**  Click here for additional data file

Genes (240): ADA2, ADGRF5, APOC1, ARHGAP30, ATP8B4, BTK, C1QA, C1QB, C1QC, C1orf162, C2, C3AR1, CASP1, CCL18, CCL2, CCR1, CCRL2, CD14, CD163, CD180, CD200R1, CD28, CD300A, CD36, CD4, CD48, CD52, CD53, CD69, CD80, CD83, CD84, CD86, CFI, CHI3L1, CLDN1, CLEC2B, CLEC4A, CLEC5A, CLEC7A, CORO1A, CPM, CPVL, CR1, CSF1R, CSF2RA, CSTB, CTSB, CTSC, CTSH, CTSS, CXADR, CXCL10, CXCR4, CYBB, CYRIB, CYTH4, CYTIP, DAPP1, DCSTAMP, DOCK2, DOCK4, DOCK8, DPP4, EMCN, EPSTI1, EVI2A, EVI2B, F13A1, FCER1G, FCGR2A, FCGR2B, FGF7, FLT1, FOLR2, FOS, FPR3, FYB1, GBP5, GIMAP4, GIMAP7, GLA, GLRX, GMFG, GPR174, GPR65, GPX1, GZMK, HAVCR2, HCK, HCLS1, HK2, HLA-DMA, HLA-DMB, HLA-DQB1, HPGD, ICAM1, IDH1, IFI44, IFI44L, IFITM1, IGSF6, IKZF1, IL10RA, IL18, IL1RN, IL2RG, IL7R, INPP5D, IRAG2, IRF8, ITGA4, ITGAL, ITGB2, ITGB7, KCNA3, KLHL6, KMO, KYNU, LAIR1, LAPTM5, LCP1, LCP2, LHFPL2, LILRB1, LOC102723407, LPL, LPXN, LY86, LYN, LYZ, MAFB, MARCO, MILR1, MKI67, MMD, MME, MMP12, MMP7, MMP8, MNDA, MPEG1, MRC1, MS4A4A, MS4A6A, MSR1, MTSS1, MX2, MYO1G, MYO5A, NCAPG, NCEH1, NCF2, NCKAP1L, NLRC4, NLRP3, NPL, OAS1, OAS2, OAS3, OLR1, P2RX7, PCLAF, PECAM1, PIK3AP1, PIK3CG, PILRA, PLA2G7, PLCG2, PLEK, PLIN2, PLTP, PNP, PPARG, PRDM1, PRKCH, PTPN22, PTPRC, PTPRJ, RAC2, RAD51AP1, RASGRP3, RASSF4, RGCC, RGS1, RNASET2, RUBCNL, SAMHD1, SAMSN1, SCD, SELPLG, SEMA3A, SERPINA1, SERPINF1, SFRP2, SGK1, SHCBP1, SKAP2, SLA, SLAMF6, SLAMF7, SLAMF8, SLC1A3, SLC38A6, SLC39A8, SLC7A7, SLCO2B1, SOAT1, SPP1, SRGN, ST8SIA4, STEAP4, SULT1C2, SYK, TBXAS1, TFEC, TFRC, TIAM1, TLR1, TLR2, TLR6, TLR8, TM6SF1, TMEM156, TMEM176A, TMEM176B, TMEM71, TNC, TNFRSF9, TNFSF10, TNFSF13B, TNFSF8, TOP2A, TREM1, TYROBP, UCP2, VAMP8, VAV3, VNN1, VSIG4
Column: Table_5.XLSX-MElightgreen_PPI-Unnamed_1
Caption: in advanced plaques based on prior knowledge, PPI network was constructed. As shown in **Supplementary Tables 5**  Click here for additional data file

Genes (11): CEBPA, ERG, ETS1, ETS2, NFKB1, RELA, SP1, SPI1, STAT1, STAT3, TRERF1
Column: Table_4.XLSX-key_DE_TF_GSE43292-Supplementary_table_4_Fold_change_of_transcription_factors_in_dataset_GSE43292_and_GSE28829
Caption: analysis and ROC analysis were applied to validate these transcription factors. As shown in **Supplementary Table 4**  Click here for additional data file

Genes (25): CEBPA, CIITA, EGR1, ERG, ETS1, ETS2, GATA6, HIF1A, IRF1, JUN, KLF5, NFIL3, NFKB1, NFKBIA, REL, RELA, RFXANK, RFXAP, SNAI2, SP1, SP3, SPI1, STAT1, STAT3, TRERF1
Column: Table_3.XLSX-key_regulator_lightgreen-Supplementary_table_3_Key_transcription_factors_in_MElightgreen_and_MEbrown_identified_by_TRRUST_database
Caption: regulatory networks that control these hub genes, TRRUST database was used. As shown in **Supplementary Table 3**  Click here for additional data file

Genes (249): ABCG1, ABRACL, ACADL, ACKR1, ACP5, ACTN2, ADA2, ADAMDEC1, ADAP2, ADARB1, ADGRG6, ADRA2A, AIF1, ALOX5, ALOX5AP, AMPD3, APCDD1, APOE, AQP9, ARHGAP18, ARHGEF3, ARL4A, ARL4C, ATP1A2, BAMBI, BCAT1, BHMT2, C1QA, C1QB, C1QC, C2, C3AR1, C5AR1, CA12, CAB39L, CAPG, CARD16, CCL18, CCL2, CCL21, CCL4, CCL5, CCL8, CCRL2, CD14, CD180, CD28, CD300A, CD37, CD52, CD53, CD72, CD74, CD84, CD86, CDH5, CEMIP, CHI3L1, CLEC5A, CLEC7A, CMTM7, CORO1A, COTL1, CP, CPM, CPVL, CRYBG1, CSF1R, CSF2RB, CTPS1, CTSB, CTSS, CTSZ, CX3CR1, CXCL12, CXCL16, CXCL2, CXCR4, CYBA, CYP1B1, CYTH4, CYTIP, DAB2, DAPK1, DENND2D, DOCK2, DOCK8, DOK3, DSC2, EMILIN2, EPB41L3, EVI2A, EVI2B, FAM20A, FAT3, FCER1G, FCGBP, FCGR2A, FCGR2B, FERMT3, FOLR2, FPR3, GALNT6, GIMAP2, GIMAP4, GIMAP6, GIMAP7, GIMAP8, GMFG, GPR183, GPX1, HAVCR2, HCK, HHEX, HILPDA, HLA-DMA, HLA-DMB, HLA-DPB1, HPSE, ICAM1, IER3, IL10RA, IL2RG, IL7R, IQGAP2, IRF8, ITGAM, ITGB2, JAK3, KCNE3, KCNK17, KMO, KRT14, LAIR1, LAPTM5, LAT2, LCP1, LCP2, LGALS9, LGMN, LGR6, LILRB2, LILRB4, LPXN, LSP1, LY86, LY96, LYN, LYZ, MEOX1, MGAT4A, MMP12, MMP9, MMRN1, MNDA, MPEG1, MS4A4A, MS4A6A, MSR1, MYO1F, MYOC, NCF2, NCKAP1L, NOSTRIN, NPL, NRN1, NRROS, NTN1, NUSAP1, OLR1, OPN3, OSBPL3, P2RX7, PALMD, PARM1, PARVG, PCLAF, PDE8B, PHACTR1, PIK3AP1, PIK3CG, PILRA, PLA2G7, PLAU, PLAUR, PLBD1, PLCG2, PLD5, PLTP, PLXNC1, PRUNE2, PTGS1, PTGS2, PTPN6, PTPRC, PTPRJ, PYCARD, RAC2, RBM47, RGS1, RNASE1, RNASE6, RNASET2, RRM2, RUNX2, SAMSN1, SASH3, SELP, SEMA6A, SERPINA1, SGK1, SLAMF8, SLC16A10, SLC2A5, SLC31A2, SLCO2B1, SMPDL3A, SOCS3, SORBS1, SPP1, ST8SIA4, SYK, THEMIS2, TIAM1, TLR2, TLR8, TM6SF1, TMEM119, TMEM176A, TMEM176B, TMEM35A, TNC, TNFAIP3, TNFRSF21, TNFSF10, TNFSF13B, TPP1, TREM1, TREM2, TRIM14, TTLL7, TYROBP, UCP2, VAMP8, VCAM1, VWF, ZNF521, ZNRF3, ZWINT
Column: Table_2.XLSX-intramodule_DEbrown_connectyord-Supplementary_table_2_The_module_membership_MM_values_of_DEGs_in_MElightgreen_and_MEbrown
Caption: of MElightgreen and MEbrown were identified as their respective hub genes (Figure 6C and **Supplementary Table 2**)  Click here for additional data file

Genes (324): ABCA1, ACSL5, ADA2, ADAM28, ADAMDEC1, ADAMTS9, ADAP2, ADGRF5, ADGRL4, AIF1, ALOX5, AMPD3, AOAH, APBB1IP, APOC1, AQP9, ARHGAP18, ARHGAP25, ARHGAP30, ARHGEF3, ATP8B4, B3GNT5, BCAT1, BCL2A1, BIN2, BTK, C1QA, C1QB, C1QC, C1orf162, C2, C3AR1, CA2, CAPG, CASP1, CCL18, CCL2, CCR1, CCRL2, CD14, CD163, CD163L1, CD180, CD200R1, CD28, CD300A, CD36, CD4, CD48, CD52, CD53, CD69, CD80, CD83, CD84, CD86, CEMIP2, CFI, CHI3L1, CLDN1, CLEC2B, CLEC4A, CLEC5A, CLEC7A, CLIC2, CMTM7, CNDP2, CNIH3, CORO1A, CPA3, CPM, CPVL, CR1, CRYBG1, CSF1R, CSF2RA, CSTB, CTSB, CTSC, CTSH, CTSS, CXADR, CXCL10, CXCR4, CYBB, CYRIB, CYTH1, CYTH4, CYTIP, DAPP1, DCSTAMP, DDX60L, DENND2D, DEPTOR, DMXL2, DNAJC5B, DOCK2, DOCK4, DOCK8, DPP4, DRAM1, DSC2, EMCN, EPB41L3, EPSTI1, EVI2A, EVI2B, F13A1, FAM20A, FBP1, FCER1G, FCGR2A, FCGR2B, FGF7, FLI1, FLT1, FLVCR2, FOLR2, FOS, FPR3, FYB1, GAPT, GAS2L3, GBP5, GIMAP2, GIMAP4, GIMAP7, GLA, GLRX, GMFG, GPR174, GPR65, GPRIN3, GPX1, GRK3, GZMK, H3C11, HAVCR2, HCK, HCLS1, HK2, HLA-DMA, HLA-DMB, HLA-DQB1, HORMAD1, HPGD, ICAM1, IDH1, IFI44, IFI44L, IFITM1, IGH, IGSF6, IKZF1, IL10RA, IL18, IL1RN, IL2RG, IL7R, INPP5D, IQGAP2, IRAG2, IRF8, ITGA4, ITGAL, ITGB2, ITGB7, JAML, KCNA3, KLHL6, KMO, KYNU, LAIR1, LAPTM5, LCP1, LCP2, LHFPL2, LILRB1, LPL, LPXN, LY86, LYN, LYZ, MACC1, MAFB, MARCO, MCTP1, MCUB, MFSD1, MILR1, MKI67, MMD, MME, MMP12, MMP7, MMP8, MNDA, MPDU1, MPEG1, MRC1, MS4A4A, MS4A6A, MSR1, MTSS1, MX2, MYO1G, MYO5A, NABP1, NCAPG, NCEH1, NCF2, NCKAP1L, NLRC4, NLRP3, NPL, NRIP3, OAS1, OAS2, OAS3, OLR1, OSBPL3, OSR1, OTULINL, P2RX7, PAQR5, PARP15, PCLAF, PECAM1, PIK3AP1, PIK3CG, PILRA, PLA2G7, PLBD1, PLCG2, PLEK, PLIN2, PLTP, PLXNC1, PNP, PPARG, PRDM1, PRKCH, PTPN22, PTPRC, PTPRE, PTPRJ, RAC2, RAD51AP1, RASGEF1B, RASGRP3, RASSF2, RASSF4, RBM47, RGCC, RGS1, RNASET2, RNF144B, RUBCNL, SAMHD1, SAMSN1, SAT1, SCD, SELPLG, SEMA3A, SERPINA1, SERPINF1, SFMBT2, SFRP2, SGK1, SHCBP1, SKAP2, SLA, SLAMF6, SLAMF7, SLAMF8, SLC16A6, SLC18B1, SLC1A3, SLC28A3, SLC31A2, SLC38A6, SLC39A8, SLC6A6, SLC7A7, SLCO2B1, SNX10, SOAT1, SP140, SPP1, SRGN, ST8SIA4, STEAP4, SULT1C2, SYK, TASL, TBXAS1, TFEC, TFRC, TIAM1, TLR1, TLR2, TLR6, TLR8, TM4SF18, TM6SF1, TMEM156, TMEM176A, TMEM176B, TMEM71, TNC, TNFRSF21, TNFRSF9, TNFSF10, TNFSF13B, TNFSF8, TOP2A, TREM1, TSPAN15, TYROBP, UCP2, VAMP8, VAV3, VNN1, VSIG4
Column: Table_2.XLSX-intramodule_DEbrown_connectyord-Unnamed_4
Caption: of MElightgreen and MEbrown were identified as their respective hub genes (Figure 6C and **Supplementary Table 2**)  Click here for additional data file

Genes (196): ABCG1, ACADL, ACKR1, ACP5, ACTN2, ADA2, ADAMDEC1, ADAP2, ADARB1, ADGRG6, ADRA2A, AIF1, ALOX5, ALOX5AP, AMPD3, APOE, AQP9, ARHGAP18, ARHGEF3, ARL4A, ARL4C, ATP1A2, BAMBI, BHMT2, C1QA, C1QB, C1QC, C2, C3AR1, C5AR1, CAPG, CARD16, CCL18, CCL2, CCL21, CCL4, CCL5, CCL8, CCRL2, CD14, CD180, CD28, CD300A, CD37, CD52, CD53, CD72, CD74, CD84, CD86, CDH5, CHI3L1, CLEC5A, CLEC7A, CORO1A, COTL1, CP, CPM, CSF1R, CSF2RB, CTPS1, CTSB, CTSS, CTSZ, CX3CR1, CXCL12, CXCL16, CXCL2, CXCR4, CYBA, CYP1B1, CYTH4, CYTIP, DAB2, DAPK1, DOCK2, DOCK8, DOK3, DSC2, EPB41L3, EVI2A, EVI2B, FAM20A, FCER1G, FCGR2A, FCGR2B, FERMT3, FOLR2, FPR3, GIMAP2, GIMAP4, GIMAP6, GIMAP7, GIMAP8, GMFG, GPR183, GPX1, HAVCR2, HCK, HLA-DMA, HLA-DMB, HLA-DPB1, HPSE, ICAM1, IER3, IL10RA, IL2RG, IL7R, IQGAP2, IRF8, ITGAM, ITGB2, JAK3, KMO, KRT14, LAIR1, LAPTM5, LAT2, LCP1, LCP2, LGALS9, LGR6, LILRB2, LILRB4, LPXN, LSP1, LY86, LY96, LYN, LYZ, MGAT4A, MMP12, MMP9, MMRN1, MNDA, MPEG1, MS4A4A, MS4A6A, MSR1, MYO1F, NCF2, NCKAP1L, NPL, NRN1, NRROS, NTN1, NUSAP1, OLR1, OPN3, P2RX7, PARVG, PCLAF, PIK3AP1, PIK3CG, PILRA, PLA2G7, PLAU, PLAUR, PLCG2, PLXNC1, PTGS1, PTGS2, PTPN6, PTPRC, PTPRJ, PYCARD, RAC2, RGS1, RNASE1, RNASE6, RRM2, RUNX2, SAMSN1, SASH3, SELP, SERPINA1, SLAMF8, SLC16A10, SLC2A5, SOCS3, SPP1, SYK, THEMIS2, TLR2, TLR8, TMEM119, TMEM176A, TMEM176B, TNFAIP3, TNFRSF21, TNFSF10, TNFSF13B, TREM1, TREM2, TRIM14, VCAM1
Column: Table_6.XLSX-MEbrown_PPI-Supplementary_table_6_Protein-Protein_Interactions_in_MEbrown
Caption: based on prior knowledge, PPI network was constructed. As shown in Supplementary Tables 5, **6**  Click here for additional data file

Genes (187): ADA2, ADGRG6, ALOX5AP, AMPD3, APOE, ARL4C, C1QA, C1QB, C1QC, C2, C3AR1, C5AR1, CCL18, CCL2, CCL21, CCL4, CCL5, CCL8, CCRL2, CD14, CD180, CD28, CD300A, CD37, CD52, CD53, CD72, CD74, CD84, CD86, CDH5, CHI3L1, CLEC5A, CLEC7A, CORO1A, COTL1, CP, CPM, CSF1R, CSF2RB, CTSB, CTSS, CTSZ, CX3CR1, CXCL12, CXCL16, CXCL2, CXCR4, CYBA, CYTH4, CYTIP, DAB2, DOCK2, DOCK8, DOK3, EVI2A, EVI2B, FAM20A, FCER1G, FCGBP, FCGR2A, FCGR2B, FERMT3, FOLR2, FPR3, GIMAP4, GIMAP6, GIMAP7, GIMAP8, GMFG, GPR183, GPX1, HAVCR2, HCK, HLA-DMA, HLA-DMB, HLA-DPB1, HPSE, ICAM1, IER3, IL10RA, IL2RG, IL7R, IRF8, ITGAM, ITGB2, JAK3, KMO, KRT14, LAIR1, LAPTM5, LAT2, LCP1, LCP2, LGALS9, LGMN, LGR6, LILRB2, LILRB4, LPXN, LSP1, LY86, LY96, LYN, LYZ, MEOX1, MGAT4A, MMP12, MMP9, MMRN1, MNDA, MPEG1, MS4A4A, MS4A6A, MSR1, MYO1F, MYOC, NCF2, NCKAP1L, NRN1, NRROS, NTN1, NUSAP1, OLR1, OPN3, P2RX7, PARVG, PCLAF, PDE8B, PIK3CG, PILRA, PLA2G7, PLAU, PLAUR, PLCG2, PLD5, PLTP, PTGS1, PTGS2, PTPN6, PTPRC, PTPRJ, PYCARD, RAC2, RGS1, RNASE1, RNASE6, RNASET2, RRM2, RUNX2, SAMSN1, SASH3, SELP, SEMA6A, SERPINA1, SGK1, SLAMF8, SLC2A5, SLC31A2, SLCO2B1, SOCS3, SORBS1, SPP1, ST8SIA4, SYK, THEMIS2, TIAM1, TLR2, TLR8, TMEM119, TMEM176A, TMEM176B, TNC, TNFAIP3, TNFSF10, TNFSF13B, TREM1, TREM2, TRIM14, TYROBP, UCP2, VAMP8, VCAM1, VWF, ZNF521, ZNRF3, ZWINT
Column: Table_6.XLSX-MEbrown_PPI-Unnamed_1
Caption: based on prior knowledge, PPI network was constructed. As shown in Supplementary Tables 5, **6**  Click here for additional data file

Paper: PMC7844323
